Gene lists read by software from the paper's tables and supplementary files (Rummagene). Names were converted to human gene symbols, whatever the organism studied; row order is not kept.

Genes (16): MLPH PKD1 WNK4 MYBPC2 CEP290 HEXB GBE1 ASIP MC1R KRT71 PKLR TYR FGF5 KIT TYRP1 CRX
Column: v1.xml-Table_1-Gene

Genes (8): HEXB GM2A GRHPR F9 LPL IDUA MAN2B1 GNPTAB
Column: v1.xml-Table_2-Gene

Genes (7): NPC1 HMBS ARSB CYP27B1 UROS SHH GUSB
Column: v1.xml-Table_2-Gene_1

Paper: PMC3541004
